Paper: PMC11978027
Gene lists read by software from the paper's tables and supplementary files (Rummagene). Names were converted to human gene symbols, whatever the organism studied; row order is not kept.

Column: 42522_2025_Article_138.nxml-Table_7-Formulates
Genes (7): F5, F3, F2, ATP5PF, F7, F8, F9
